Paper: PMC5336661
Source: Rummagene, which extracts columns of genes from supplementary tables. Genes are given as human symbols even where the study used another organism, and not in the table's order.

Column: 13195_2017_240_MOESM1_ESM.docx-0-Gene
Genes (21): SORL1 ZCWPW1 FERMT2 DSG2 CELF1 MEF2C CR1 CLU PICALM CD2AP MS4A6A ABCA7 INPP5D EPHA1 CD33 CASS4 PTK2B MS4A4A BIN1 NME8 MS4A4E
